Paper: PMC9597514 (part 3 of 3)
Source: Rummagene, which extracts columns of genes from supplementary tables. Genes are given as human symbols even where the study used another organism, and not in the table's order.

Column: mmc3.xlsx-diff_ORF7b_FC_2-Unnamed_11
Genes (864): A1CF ABAT ABCA10 ABCA4 ABCB1 ABCB5 ABCG2 ACADL ACSL5 ACTL8 ACVRL1 ADAM12 ADAMTS12 ADAMTS16 ADAMTS9 ADAMTSL3 ADGRE1 ADGRG1 ADH1C ADH6 ADIPOR2 ADM2 ADPRH ADRA2A ADRB1 AFAP1L2 AFF3 AGR3 AGTR1 AKAP17A AKAP19 AKR1C4 ALDH1L1 AMN ANGPTL4 ANK1 ANKRD1 ANKRD2 ANKRD22 ANKRD30A ANKRD30B ANO1 ANO9 ANXA10 ANXA8L1 APBB1IP APOD ARHGAP20 ARHGAP27 ARHGAP31 ARHGDIB ARHGEF35 ARHGEF5 ARHGEF6 ARID3B ARID5B ARL10 ARMCX1 ARSG ARX ASB4 ATOH8 ATP2C2 ATRNL1 AXIN2 B3GALNT1 B3GNT7 B4GALNT2 BAAT BANP BARX1 BCAS1 BICDL1 BIN2 BMP2 BMP3 BMP7 BNC1 BTBD7 C10orf90 C15orf62 C1GALT1C1L C1orf116 C2CD4C C2orf72 C3orf80 C4BPB C5 C5AR2 C6orf141 C8orf34 C8orf48 CA13 CA2 CA9 CACNA1D CACNG7 CADPS2 CALB2 CALHM2 CAMKK1 CAPN8 CASTOR1 CATSPER1 CAVIN2 CAVIN3 CBLN2 CCDC181 CCDC198 CCL26 CCN2 CCN3 CCN4 CCSER1 CD163L1 CD24 CD302 CD40 CDH10 CDH16 CDH19 CDH5 CDH6 CDH7 CDHR1 CDK14 CDKL5 CEACAM5 CES1 CFI CGN CGNL1 CHAC1 CHKB CHL1 CHN2 CHRM3 CHST1 CIMAP3 CKMT1A CLDN2 CLEC2L CLIC3 CLSTN2 CLSTN3 CLTRN CLVS1 CMPK2 CNGB1 CNR1 CNTNAP2 COL11A1 COL12A1 COL21A1 COL22A1 COL26A1 COL3A1 COL4A4 COL5A2 COLEC11 COLGALT2 CORO2A COXFA4L3 CPA4 CPE CPN1 CPS1 CPVL CRACDL CRACR2A CRACR2B CREB3L1 CREB5 CRISPLD1 CRYBG2 CSAG1 CSDC2 CSF1 CSF2RA CSRNP3 CST1 CST2 CTNNA2 CTNND2 CTTNBP2 CX3CL1 CXCL1 CXCL8 CXCR4 CXXC4 CYBB CYP1B1 CYP26A1 CYP27C1 CYP2F1 CYRIA DCAF11 DCAF12L2 DCLK1 DCP1B DDX3Y DENND2D DHRS1 DHRSX DIO2 DIRAS3 DISP2 DLC1 DLGAP1 DLGAP3 DLL4 DMBX1 DOK6 DPP4 DSCAML1 DTX1 DYSF EDIL3 EDN3 EFEMP1 EFHD1 EFNB2 EHF EIF1AY ELMO1 EMC9 ENTREP2 EOMES EPB41L3 EPHA4 EPHA5 EPHB6 ESAM ETNPPL ETS2 EVA1A EXOC3L2 F13B F2 F5 F7 FAAH FABP6 FAM110B FAM117A FAM131B FAM133A FAM149A FAM167B FAM209B FAM43B FAM78A FAM86B1 FAM9B FASN FBLN2 FBLN7 FBXL7 FBXO2 FCRLB FES FGB FGF12 FGF5 FGFR2 FHIT FHL1 FHOD3 FKBP7 FLNC FNBP4 FOS FOXG1 FOXN4 FOXQ1 FOXS1 FRG1 FRMD3 FRMD4A FRMPD4 FRRS1L FST FSTL4 G0S2 GAB3 GABRA2 GABRA3 GABRQ GALNT16 GASK1B GATA2 GATA3 GATA5 GCNT1 GDPD5 GFAP GFRA1 GJA3 GJB3 GLI1 GLI3 GNA15 GPC6 GPR137C GPR35 GPRC5A GPRC5B GRHL3 GRIK2 GSDMB GSPT2 GSTM2 GUCY1A1 GUCY1A2 HACD4 HAO1 HAP1 HCAR1 HDAC9 HES1 HEY2 HHIP HHIPL1 HLF HMSD HOXB2 HOXB4 HOXC11 HOXC13 HOXD4 HR HRH2 HS3ST3B1 HS6ST2 HSPA6 HTR1F HTRA3 HYAL1 HYAL4 ICAM1 ICAM5 ID1 ID2 IFI27L1 IFIT1 IFITM1 IGDCC4 IGF2 IGFBP1 IGFBP3 IGFN1 IGSF11 IL15 IL18R1 IL33R IL34 IL7R IQGAP2 ISLR2 ITGA10 ITGA11 ITGA2B ITGAL ITGB3 ITGB6 ITGBL1 ITIH2 ITIH5 ITM2A ITPKB ITPR2 JCAD JPH1 JPH2 JUP KANSL1 KCNB1 KCNE4 KCNG1 KCNJ15 KCNJ16 KCNJ2 KCNJ6 KCNK15 KCNQ5 KCNU1 KCNV1 KCTD14 KCTD16 KDM5D KHDC4 KIAA1549L KIF17 KIF1A KIRREL2 KLB KLF8 KLRG2 KRT4 KSR2 L3MBTL1 LAD1 LAMC3 LANCL3 LAYN LCN12 LDLRAD4 LGR6 LHFPL4 LHX9 LIMS2 LIN7A LINGO2 LIPG LIPH LMOD1 LOXL4 LPAR5 LPCAT2 LRAT LRATD1 LRCH2 LRRC37A3 LRRC71 LRRCC1 LSAMP LTBP1 LUM LYL1 LYNX1 LYPD1 MAF MAGEA12 MAGEA3 MAGEA6 MAL2 MAMDC4 MAN1A1 MAOB MAP6 MARK1 MATN3 MB MBOAT4 MCC MECOM MFNG MGAM MGAT5B MLXIPL MMP16 MMP2 MORC4 MPP1 MPZL3 MROH2A MRPL23 MSLN MSRA MST1 MT1A MT1F MTCH2 MUC3A MUC5AC MYL9 MYO7B MYOCD MYPN NALF1 NAPEPLD NCKAP5 NCR3LG1 NEFL NEK10 NEURL3 NHERF4 NIBAN1 NID2 NKD1 NKX2-8 NLGN4Y NOS1 NOX1 NPBWR1 NPHS1 NPNT NPTX1 NPY1R NPY5R NR1D2 NR1H4 NR3C2 NRXN3 NTN1 NTN3 NTRK3 NTS NUPR1 NYAP1 OLFML2A OLFML2B OLFML3 ONECUT1 OR51E1 OR51E2 OSCAR OVGP1 OXCT1 OXTR P2RX3 P2RY2 PABPC4L PAK3 PALMD PANK4 PAPLN PAQR7 PARM1 PARP10 PARP8 PAX7 PBX1 PCDH10 PCDH17 PCDHGA5 PCDHGB5 PCK1 PCSK1 PCSK9 PDE1A PDE3A PDGFB PDK4 PDZD4 PDZK1 PDZK1IP1 PEAR1 PGM5 PHF1 PHOSPHO1 PIANP PIEZO2 PINX1 PIP PITPNM3 PKD1L2 PKDCC PKIB PLA2G4B PLA2G4C PLA2R1 PLAC8 PLBD1 PLCXD1 PLEKHG4B PLPP7 PLXNA4 PLXNC1 POU3F3 PPARGC1A PPFIBP2 PPP2R2B PRDM12 PRDM13 PRDX2 PRKCB PRODH2 PRR15 PRR15L PRR29 PRRX2 PRSS12 PRSS35 PRUNE2 PRXL2B PSAPL1 PSG4 PTCHD4 PTGES PTGS2 PTH1R PTHLH PTPRD PTPRG PTPRN2 PTPRO PVRIG PYCARD QPRT RAB17 RAB26 RAB27B RAB37 RAB39A RADX RAET1E RAET1G RAPGEF5 RARRES1 RASGEF1A RASGRP3 RBMS3 RBP4 RERG RET RGPD6 RGS2 RHBDL2 RHOBTB1 RHOD RIC3 RIMS2 RIMS4 RIPPLY3 RNASE1 RNF112 RNF128 RNF144B RNF43 RPS4Y1 RRN3 RSAD2 RSPO3 RSRP1 RTN4RL1 RTN4RL2 RUNX1 S100A2 SACK1B SALL4 SAMD11 SAMD9 SAMD9L SCARA5 SCD SCEL SCIN SCN3B SCNN1B SDC2 SDK1 SDR42E1 SECTM1 SEMA4G SEPTIN5 SERPINA5 SERPINB11 SERPINB3 SERPINB4 SERPINB7 SERPINB8 SERPINF1 SERPINI1 SESN3 SGSM3 SH2D5 SH3TC2 SHC2 SHC4 SHH SHISA9 SHISAL1 SIX2 SIX3 SKIC2 SLC16A14 SLC16A6 SLC16A7 SLC1A3 SLC26A6 SLC34A3 SLC43A1 SLC46A3 SLC4A11 SLC4A4 SLC52A1 SLC52A3 SLC5A5 SLC6A12 SLC6A15 SLC7A2 SLC7A7 SLC8A1 SLC9A2 SLCO2B1 SLCO4C1 SLCO5A1 SLFNL1 SMAGP SMIM31 SMOC1 SMPDL3B SNCG SNED1 SNTB1 SORBS1 SORBS2 SORCS2 SOX21 SOX9 SP8 SPARC SPOCK1 SPOCK3 SPTLC3 SPTSSB SPX SRGAP3 SSC5D SSPN SSTR5 ST6GALNAC1 ST6GALNAC3 ST8SIA1 STARD4 STK32A STON1 SUCNR1 SULT1A1 SULT1C2 SUSD2 SYK SYNGR3 SYNGR4 SYT1 SYT11 SYT14 SYT6 SYTL5 TAGLN TAT TBC1D2 TBC1D3D TBC1D3L TBX3 TBXA2R TCN1 TDRD5 TEF TENM3 TENT5B TEX15 TF THRB TIMP3 TINAG TINAGL1 TINCR TJP2 TLL1 TLR4 TM4SF4 TMEM100 TMEM130 TMEM150B TMEM171 TMEM178B TMEM215 TMEM233 TMEM37 TMEM47 TMEM59L TMSB4Y TMT1A TNC TNFAIP6 TNFRSF10C TNIK TNNC1 TOX TPPP TPPP3 TPSG1 TRHDE TRIB2 TRIM74 TRPA1 TRPM2 TRPS1 TSPAN7 TSPAN8 TSPYL2 TUBA4B TUBAL3 TUFT1 UBXN10 UGT1A1 UGT1A3 UGT1A6 UGT1A7 UGT1A9 UGT2B11 UGT2B7 UGT8 UNC13D UNC5D UPK1B UPK3B USP2 USP9Y UTY VAMP1 VAMP8 VCAN VEGFC VEPH1 VGF VIL1 VSIG1 VTN WDR88 WNT5A WNT9A XDH XK XKRX ZFHX2 ZFP14 ZFP3 ZFP82 ZFY ZHX2 ZNF10 ZNF155 ZNF214 ZNF221 ZNF229 ZNF233 ZNF234 ZNF256 ZNF28 ZNF304 ZNF345 ZNF354C ZNF418 ZNF420 ZNF468 ZNF506 ZNF525 ZNF529 ZNF547 ZNF568 ZNF570 ZNF571 ZNF585A ZNF585B ZNF600 ZNF608 ZNF616 ZNF649 ZNF671 ZNF700 ZNF718 ZNF738 ZNF772 ZNF790 ZNF793 ZNF813 ZNF836 ZNF850 ZNF879 ZNF880 ZSCAN18

Column: mmc3.xlsx-UP_FC_2-Table_S2_Differential_expression_analysis_of_A549-ORF7b_vs_A549_cells_related_to_Figure_3_and_Figure_S2
Genes (367): A1CF ABCA10 ABCB1 ABCB5 ACADL ACSL5 ACTL8 ADAM12 ADAMTS16 ADAMTS9 ADGRG1 ADH1C ADH6 ADRA2A AFF3 AGR3 AGTR1 AKR1C4 ANKRD22 ANKRD30A ANKRD30B ANXA10 APBB1IP ARHGAP20 ARID5B ARSG ARX ASB4 ATOH8 ATRNL1 AXIN2 BAAT BMP2 BMP3 BTBD7 C10orf90 C1GALT1C1L C3orf80 C6orf141 C8orf34 C8orf48 CA13 CA2 CA9 CACNA1D CADPS2 CAMKK1 CATSPER1 CBLN2 CCDC181 CCDC198 CCN3 CCSER1 CD24 CDH16 CDH6 CDK14 CFI CHL1 CHRM3 CHST1 CKMT1A CLDN2 CLSTN2 CLSTN3 CLVS1 CMPK2 CNR1 CNTNAP2 COL11A1 CORO2A CPE CPS1 CPVL CREB5 CRISPLD1 CSRNP3 CTNNA2 CTNND2 CTTNBP2 CXCL1 CXCL8 CXXC4 CYBB CYRIA DCAF11 DCLK1 DCP1B DLC1 DMBX1 DOK6 DPP4 EDIL3 EFNB2 EHF ELMO1 EMC9 ENTREP2 EPHA4 EPHB6 ETNPPL ETS2 EVA1A F13B F2 F5 FABP6 FAM110B FAM131B FAM149A FAM86B1 FAM9B FCRLB FES FGB FGF12 FGF5 FGFR2 FHIT FHOD3 FKBP7 FNBP4 FOS FOXQ1 FOXS1 FRG1 FST FSTL4 GABRA2 GABRQ GASK1B GATA2 GCNT1 GLI3 GPC6 GRIK2 GUCY1A1 GUCY1A2 HAO1 HES1 HEY2 HHIP HLF HMSD HR HS3ST3B1 HS6ST2 ID1 ID2 IFI27L1 IFITM1 IGFBP1 IGFBP3 IGFN1 IL15 IL7R IQGAP2 ISLR2 ITGB6 ITIH2 ITIH5 JPH1 KANSL1 KCNE4 KCNJ15 KCNJ16 KCNJ2 KCNJ6 KCNQ5 KCNU1 KCNV1 LAD1 LANCL3 LGR6 LHFPL4 LHX9 LIN7A LINGO2 LOC122319436 LRAT LRATD1 LRCH2 LRRCC1 LSAMP LUM LYPD1 MAF MAL2 MAN1A1 MAOB MARK1 MBOAT4 MCC MECOM MGAT5B MMP16 MORC4 MROH2A MRPL23 MSRA MT1A MT1F MTCH2 MUC5AC NALF1 NCKAP5 NCR3LG1 NEFL NEK10 NKD1 NPBWR1 NPNT NPY1R NPY5R NR1D2 NR1H4 NR3C2 NRXN3 NTRK3 OLFML3 ONECUT1 OR51E1 OR51E2 P2RX3 PABPC4L PAK3 PALMD PALS2 PANK4 PARP8 PAX7 PBX1 PCDH10 PCK1 PCSK1 PDE3A PDK4 PGM5 PIEZO2 PINX1 PIP PITPNM3 PKDCC PKIB POU3F3 PPARGC1A PPP2R2B PRDM12 PRDM13 PRODH2 PRR15 PRR15L PRSS12 PRUNE2 PRXL2B PTCHD4 PTGES PTGS2 PTHLH PTPRD PTPRG PTPRO RAB27B RADX RAET1E RAET1G RAPGEF5 RARRES1 RBP4 RERG RGPD6 RGS2 RHOBTB1 RIMS2 RNF128 RNF43 RRN3 RSAD2 RSPO3 RTN4RL2 RUNX1 S100A2 SACK1B SAMD11 SCIN SDC2 SDK1 SERPINB11 SERPINB3 SERPINB4 SERPINB7 SERPINB8 SHC2 SHC4 SHH SHISAL1 SLC16A6 SLC16A7 SLC1A3 SLC43A1 SLC4A4 SLC6A15 SLC7A2 SLC8A1 SLCO5A1 SMIM31 SMOC1 SNTB1 SP8 SPOCK3 SPTSSB SPX SSTR5 ST6GALNAC3 STK32A SUCNR1 SULT1C2 SYK SYT14 SYT6 SYTL5 TAT TBC1D2 TBX3 TCN1 TEF TENM3 TEX15 THRB TLL1 TLR4 TM4SF4 TMEM100 TMEM215 TMEM233 TMEM37 TMEM47 TNC TNFAIP6 TNIK TOX TPPP TPPP3 TPSG1 TRHDE TRIB2 TRPA1 TRPS1 TSPAN7 TSPAN8 UBXN10 UGT1A1 UGT1A6 UGT1A7 UGT1A9 UGT2B11 UGT2B7 UGT8 UNC5D VCAN VEGFC VGF WDR88 WNT5A XK ZHX2 ZNF608

Column: mmc3.xlsx-UP_FC_2-Unnamed_10
Genes (367): A1CF ABCA10 ABCB1 ABCB5 ACADL ACSL5 ACTL8 ADAM12 ADAMTS16 ADAMTS9 ADGRG1 ADH1C ADH6 ADRA2A AFF3 AGR3 AGTR1 AKR1C4 ANKRD22 ANKRD30A ANKRD30B ANXA10 APBB1IP ARHGAP20 ARID5B ARSG ARX ASB4 ATOH8 ATRNL1 AXIN2 BAAT BMP2 BMP3 BTBD7 C10orf90 C1GALT1C1L C3orf80 C6orf141 C8orf34 C8orf48 CA13 CA2 CA9 CACNA1D CADPS2 CAMKK1 CATSPER1 CBLN2 CCDC181 CCDC198 CCN3 CCSER1 CD24 CDH16 CDH6 CDK14 CFI CHL1 CHN2 CHRM3 CHST1 CKMT1A CLDN2 CLSTN2 CLSTN3 CLVS1 CMPK2 CNR1 CNTNAP2 COL11A1 CORO2A CPE CPS1 CPVL CREB5 CRISPLD1 CSRNP3 CTNNA2 CTNND2 CTTNBP2 CXCL1 CXCL8 CXXC4 CYBB CYRIA DCAF11 DCLK1 DCP1B DLC1 DMBX1 DOK6 DPP4 EDIL3 EFNB2 EHF ELMO1 EMC9 ENTREP2 EPHA4 EPHB6 ETNPPL ETS2 EVA1A F13B F2 F5 FABP6 FAM110B FAM131B FAM149A FAM86B1 FAM9B FCRLB FES FGB FGF12 FGF5 FGFR2 FHIT FHOD3 FKBP7 FNBP4 FOS FOXQ1 FOXS1 FRG1 FST FSTL4 GABRA2 GABRQ GASK1B GATA2 GCNT1 GLI3 GPC6 GRIK2 GUCY1A1 GUCY1A2 HAO1 HES1 HEY2 HHIP HLF HMSD HR HS3ST3B1 HS6ST2 ID1 ID2 IFI27L1 IFITM1 IGFBP1 IGFBP3 IGFN1 IL15 IL7R IQGAP2 ISLR2 ITGB6 ITIH2 ITIH5 JPH1 KANSL1 KCNE4 KCNJ15 KCNJ16 KCNJ2 KCNJ6 KCNQ5 KCNU1 KCNV1 LAD1 LANCL3 LGR6 LHFPL4 LHX9 LIN7A LINGO2 LRAT LRATD1 LRCH2 LRRCC1 LSAMP LUM LYPD1 MAF MAL2 MAN1A1 MAOB MARK1 MBOAT4 MCC MECOM MGAT5B MMP16 MORC4 MROH2A MRPL23 MSRA MT1A MT1F MTCH2 MUC5AC NALF1 NCKAP5 NCR3LG1 NEFL NEK10 NKD1 NPBWR1 NPNT NPY1R NPY5R NR1D2 NR1H4 NR3C2 NRXN3 NTRK3 OLFML3 ONECUT1 OR51E1 OR51E2 P2RX3 PABPC4L PAK3 PALMD PANK4 PARP8 PAX7 PBX1 PCDH10 PCK1 PCSK1 PDE3A PDK4 PGM5 PIEZO2 PINX1 PIP PITPNM3 PKDCC PKIB POU3F3 PPARGC1A PPP2R2B PRDM12 PRDM13 PRODH2 PRR15 PRR15L PRSS12 PRUNE2 PRXL2B PTCHD4 PTGES PTGS2 PTHLH PTPRD PTPRG PTPRO RAB27B RADX RAET1E RAET1G RAPGEF5 RARRES1 RBP4 RERG RGPD6 RGS2 RHOBTB1 RIMS2 RNF128 RNF43 RRN3 RSAD2 RSPO3 RTN4RL2 RUNX1 S100A2 SACK1B SAMD11 SCIN SDC2 SDK1 SERPINB11 SERPINB3 SERPINB4 SERPINB7 SERPINB8 SHC2 SHC4 SHH SHISAL1 SLC16A6 SLC16A7 SLC1A3 SLC43A1 SLC4A4 SLC6A15 SLC7A2 SLC8A1 SLCO5A1 SMIM31 SMOC1 SNTB1 SP8 SPOCK3 SPTSSB SPX SSTR5 ST6GALNAC3 STK32A SUCNR1 SULT1C2 SYK SYT14 SYT6 SYTL5 TAT TBC1D2 TBX3 TCN1 TEF TENM3 TEX15 THRB TLL1 TLR4 TM4SF4 TMEM100 TMEM215 TMEM233 TMEM37 TMEM47 TNC TNFAIP6 TNIK TOX TPPP TPPP3 TPSG1 TRHDE TRIB2 TRPA1 TRPS1 TSPAN7 TSPAN8 UBXN10 UGT1A1 UGT1A3 UGT1A6 UGT1A7 UGT1A9 UGT2B11 UGT2B7 UGT8 UNC5D VCAN VEGFC VGF WDR88 WNT5A XK ZHX2 ZNF608

Column: mmc3.xlsx-DOWN_FC_2-Table_S2_Differential_expression_analysis_of_A549-ORF7b_vs_A549_cells_related_to_Figure_3_and_Figure_S2
Genes (499): ABAT ABCA4 ABCG2 ACVRL1 ADAMTS12 ADAMTSL3 ADGRE1 ADIPOR2 ADM2 ADPRH ADRB1 AFAP1L2 AKAP17A AKAP19 ALDH1L1 AMN ANGPTL4 ANK1 ANKRD1 ANKRD2 ANO1 ANO9 ANXA8L1 APOD ARHGAP27 ARHGAP31 ARHGDIB ARHGEF35 ARHGEF5 ARHGEF6 ARID3B ARL10 ARMCX1 ATP2C2 B3GALNT1 B3GNT7 B4GALNT2 BANP BARX1 BCAS1 BICDL1 BIN2 BMP7 BNC1 C15orf62 C1orf116 C2CD4C C2orf72 C4BPB C5 C5AR2 CACNG7 CALB2 CALHM2 CAPN8 CASTOR1 CAVIN2 CAVIN3 CCDC92B CCL26 CCN2 CCN4 CD163L1 CD302 CD40 CDH10 CDH19 CDH5 CDH7 CDHR1 CDKL5 CEACAM5 CES1 CGN CGNL1 CHAC1 CHD9NB CHKB CIMAP3 CLEC2L CLIC3 CLTRN CNGB1 COL12A1 COL21A1 COL22A1 COL26A1 COL3A1 COL4A4 COL5A2 COLEC11 COLGALT2 COXFA4L3 CPA4 CPN1 CRACDL CRACR2A CRACR2B CREB3L1 CRYBG2 CSAG1 CSDC2 CSF1 CSF2RA CST1 CST2 CX3CL1 CXCR4 CYP1B1 CYP26A1 CYP27C1 CYP2F1 DCAF12L2 DDX3Y DENND2D DHRS1 DHRSX DIO2 DIRAS3 DISP2 DLGAP1 DLGAP3 DLL4 DSCAML1 DTX1 DYSF EDN3 EFEMP1 EFHD1 EIF1AY EOMES EPB41L3 EPHA5 ESAM EXOC3L2 F7 FAAH FAM117A FAM133A FAM167B FAM209B FAM43B FAM78A FASN FBLN2 FBLN7 FBXL7 FBXO2 FHL1 FLNC FOXG1 FOXN4 FRMD3 FRMD4A FRMPD4 FRRS1L G0S2 GAB3 GABRA3 GALNT16 GATA3 GATA5 GDPD5 GFAP GFRA1 GJA3 GJB3 GLI1 GNA15 GPR137C GPR35 GPRC5A GPRC5B GRHL3 GSDMB GSPT2 GSTM2 HACD4 HAP1 HCAR1 HDAC9 HHIPL1 HOXB2 HOXB4 HOXC11 HOXC13 HOXD4 HRH2 HSPA6 HTR1F HTRA3 HYAL1 HYAL4 ICAM1 ICAM5 IFIT1 IGDCC4 IGF2 IGSF11 IL18R1 IL33R IL34 ITGA10 ITGA11 ITGA2B ITGAL ITGB3 ITGBL1 ITM2A ITPKB ITPR2 JCAD JPH2 JUP KCNB1 KCNG1 KCNK15 KCTD14 KCTD16 KDM5D KHDC4 KIAA1549L KIF17 KIF1A KIRREL2 KLB KLF8 KLRG2 KRT4 KSR2 L3MBTL1 LAMC3 LAYN LCN12 LDLRAD4 LIMS2 LIPG LIPH LMOD1 LOXL4 LPAR5 LPCAT2 LRRC37A3 LRRC71 LTBP1 LYL1 LYNX1 MAGEA12 MAGEA3 MAGEA6 MAMDC4 MAP6 MATN3 MB MFNG MGAM MLXIPL MMP2 MPP1 MPZL3 MSLN MST1 MUC3A MYL9 MYO7B MYOCD MYPN NAPEPLD NEURL3 NHERF4 NIBAN1 NID2 NKX2-8 NLGN4Y NOS1 NOX1 NPHS1 NPTX1 NTN1 NTN3 NTS NUPR1 NYAP1 OLFML2A OLFML2B OSCAR OVGP1 OXCT1 OXTR P2RY2 PAPLN PAQR7 PARM1 PARP10 PCDH17 PCDHGA5 PCDHGB5 PCSK9 PDE1A PDGFB PDZD4 PDZK1 PDZK1IP1 PEAR1 PHF1 PHOSPHO1 PIANP PKD1L2 PLA2G4B PLA2G4C PLA2R1 PLAC8 PLBD1 PLCXD1 PLEKHG4B PLPP7 PLXNA4 PLXNC1 PPFIBP2 PRDX2 PRKCB PRR29 PRRX2 PRSS35 PSAPL1 PSG4 PTH1R PTPRN2 PVRIG PYCARD QPRT RAB17 RAB26 RAB37 RAB39A RASGEF1A RASGRP3 RBMS3 RET RHBDL2 RHOD RIC3 RIMS4 RIPPLY3 RNASE1 RNF112 RNF144B RPS4Y1 RSRP1 RTN4RL1 SALL4 SAMD9 SAMD9L SCARA5 SCD SCEL SCN3B SCNN1B SDR42E1 SECTM1 SEMA4G SEPTIN5 SERPINA5 SERPINF1 SERPINI1 SESN3 SGSM3 SH2D5 SH3TC2 SHISA9 SIX2 SIX3 SKIC2 SLC16A14 SLC26A6 SLC34A3 SLC46A3 SLC4A11 SLC52A1 SLC52A3 SLC5A5 SLC6A12 SLC7A7 SLC9A2 SLCO2B1 SLCO4C1 SLFNL1 SMAGP SMPDL3B SNCG SNED1 SORBS1 SORBS2 SORCS2 SOX21 SOX9 SPARC SPOCK1 SPTLC3 SRGAP3 SSC5D SSPN ST6GALNAC1 ST8SIA1 STARD4 STON1 SULT1A1 SUSD2 SYNGR3 SYNGR4 SYT1 SYT11 TAGLN TBC1D3D TBC1D3L TBXA2R TDRD5 TENT5B TF TIMP3 TINAG TINAGL1 TINCR TJP2 TMEM130 TMEM150B TMEM171 TMEM178B TMEM59L TMSB4Y TMT1A TNFRSF10C TNNC1 TRIM74 TRPM2 TSPYL2 TUBA4B TUBAL3 TUFT1 UNC13D UPK1B UPK3B USP2 USP9Y UTY VAMP1 VAMP8 VEPH1 VIL1 VSIG1 VTN WNT9A XDH XKRX ZFHX2 ZFP14 ZFP3 ZFP82 ZFY ZNF10 ZNF155 ZNF214 ZNF221 ZNF229 ZNF233 ZNF234 ZNF256 ZNF28 ZNF304 ZNF345 ZNF354C ZNF418 ZNF420 ZNF468 ZNF506 ZNF525 ZNF529 ZNF547 ZNF568 ZNF570 ZNF571 ZNF585A ZNF585B ZNF600 ZNF616 ZNF649 ZNF671 ZNF700 ZNF718 ZNF738 ZNF772 ZNF790 ZNF793 ZNF813 ZNF836 ZNF850 ZNF879 ZNF880 ZSCAN18

Column: mmc3.xlsx-DOWN_FC_2-Unnamed_10
Genes (497): ABAT ABCA4 ABCG2 ACVRL1 ADAMTS12 ADAMTSL3 ADGRE1 ADIPOR2 ADM2 ADPRH ADRB1 AFAP1L2 AKAP17A AKAP19 ALDH1L1 AMN ANGPTL4 ANK1 ANKRD1 ANKRD2 ANO1 ANO9 ANXA8L1 APOD ARHGAP27 ARHGAP31 ARHGDIB ARHGEF35 ARHGEF5 ARHGEF6 ARID3B ARL10 ARMCX1 ATP2C2 B3GALNT1 B3GNT7 B4GALNT2 BANP BARX1 BCAS1 BICDL1 BIN2 BMP7 BNC1 C15orf62 C1orf116 C2CD4C C2orf72 C4BPB C5 C5AR2 CACNG7 CALB2 CALHM2 CAPN8 CASTOR1 CAVIN2 CAVIN3 CCL26 CCN2 CCN4 CD163L1 CD302 CD40 CDH10 CDH19 CDH5 CDH7 CDHR1 CDKL5 CEACAM5 CES1 CGN CGNL1 CHAC1 CHKB CIMAP3 CLEC2L CLIC3 CLTRN CNGB1 COL12A1 COL21A1 COL22A1 COL26A1 COL3A1 COL4A4 COL5A2 COLEC11 COLGALT2 COXFA4L3 CPA4 CPN1 CRACDL CRACR2A CRACR2B CREB3L1 CRYBG2 CSAG1 CSDC2 CSF1 CSF2RA CST1 CST2 CX3CL1 CXCR4 CYP1B1 CYP26A1 CYP27C1 CYP2F1 DCAF12L2 DDX3Y DENND2D DHRS1 DHRSX DIO2 DIRAS3 DISP2 DLGAP1 DLGAP3 DLL4 DSCAML1 DTX1 DYSF EDN3 EFEMP1 EFHD1 EIF1AY EOMES EPB41L3 EPHA5 ESAM EXOC3L2 F7 FAAH FAM117A FAM133A FAM167B FAM209B FAM43B FAM78A FASN FBLN2 FBLN7 FBXL7 FBXO2 FHL1 FLNC FOXG1 FOXN4 FRMD3 FRMD4A FRMPD4 FRRS1L G0S2 GAB3 GABRA3 GALNT16 GATA3 GATA5 GDPD5 GFAP GFRA1 GJA3 GJB3 GLI1 GNA15 GPR137C GPR35 GPRC5A GPRC5B GRHL3 GSDMB GSPT2 GSTM2 HACD4 HAP1 HCAR1 HDAC9 HHIPL1 HOXB2 HOXB4 HOXC11 HOXC13 HOXD4 HRH2 HSPA6 HTR1F HTRA3 HYAL1 HYAL4 ICAM1 ICAM5 IFIT1 IGDCC4 IGF2 IGSF11 IL18R1 IL33R IL34 ITGA10 ITGA11 ITGA2B ITGAL ITGB3 ITGBL1 ITM2A ITPKB ITPR2 JCAD JPH2 JUP KCNB1 KCNG1 KCNK15 KCTD14 KCTD16 KDM5D KHDC4 KIAA1549L KIF17 KIF1A KIRREL2 KLB KLF8 KLRG2 KRT4 KSR2 L3MBTL1 LAMC3 LAYN LCN12 LDLRAD4 LIMS2 LIPG LIPH LMOD1 LOXL4 LPAR5 LPCAT2 LRRC37A3 LRRC71 LTBP1 LYL1 LYNX1 MAGEA12 MAGEA3 MAGEA6 MAMDC4 MAP6 MATN3 MB MFNG MGAM MLXIPL MMP2 MPP1 MPZL3 MSLN MST1 MUC3A MYL9 MYO7B MYOCD MYPN NAPEPLD NEURL3 NHERF4 NIBAN1 NID2 NKX2-8 NLGN4Y NOS1 NOX1 NPHS1 NPTX1 NTN1 NTN3 NTS NUPR1 NYAP1 OLFML2A OLFML2B OSCAR OVGP1 OXCT1 OXTR P2RY2 PAPLN PAQR7 PARM1 PARP10 PCDH17 PCDHGA5 PCDHGB5 PCSK9 PDE1A PDGFB PDZD4 PDZK1 PDZK1IP1 PEAR1 PHF1 PHOSPHO1 PIANP PKD1L2 PLA2G4B PLA2G4C PLA2R1 PLAC8 PLBD1 PLCXD1 PLEKHG4B PLPP7 PLXNA4 PLXNC1 PPFIBP2 PRDX2 PRKCB PRR29 PRRX2 PRSS35 PSAPL1 PSG4 PTH1R PTPRN2 PVRIG PYCARD QPRT RAB17 RAB26 RAB37 RAB39A RASGEF1A RASGRP3 RBMS3 RET RHBDL2 RHOD RIC3 RIMS4 RIPPLY3 RNASE1 RNF112 RNF144B RPS4Y1 RSRP1 RTN4RL1 SALL4 SAMD9 SAMD9L SCARA5 SCD SCEL SCN3B SCNN1B SDR42E1 SECTM1 SEMA4G SEPTIN5 SERPINA5 SERPINF1 SERPINI1 SESN3 SGSM3 SH2D5 SH3TC2 SHISA9 SIX2 SIX3 SKIC2 SLC16A14 SLC26A6 SLC34A3 SLC46A3 SLC4A11 SLC52A1 SLC52A3 SLC5A5 SLC6A12 SLC7A7 SLC9A2 SLCO2B1 SLCO4C1 SLFNL1 SMAGP SMPDL3B SNCG SNED1 SORBS1 SORBS2 SORCS2 SOX21 SOX9 SPARC SPOCK1 SPTLC3 SRGAP3 SSC5D SSPN ST6GALNAC1 ST8SIA1 STARD4 STON1 SULT1A1 SUSD2 SYNGR3 SYNGR4 SYT1 SYT11 TAGLN TBC1D3D TBC1D3L TBXA2R TDRD5 TENT5B TF TIMP3 TINAG TINAGL1 TINCR TJP2 TMEM130 TMEM150B TMEM171 TMEM178B TMEM59L TMSB4Y TMT1A TNFRSF10C TNNC1 TRIM74 TRPM2 TSPYL2 TUBA4B TUBAL3 TUFT1 UNC13D UPK1B UPK3B USP2 USP9Y UTY VAMP1 VAMP8 VEPH1 VIL1 VSIG1 VTN WNT9A XDH XKRX ZFHX2 ZFP14 ZFP3 ZFP82 ZFY ZNF10 ZNF155 ZNF214 ZNF221 ZNF229 ZNF233 ZNF234 ZNF256 ZNF28 ZNF304 ZNF345 ZNF354C ZNF418 ZNF420 ZNF468 ZNF506 ZNF525 ZNF529 ZNF547 ZNF568 ZNF570 ZNF571 ZNF585A ZNF585B ZNF600 ZNF616 ZNF649 ZNF671 ZNF700 ZNF718 ZNF738 ZNF772 ZNF790 ZNF793 ZNF813 ZNF836 ZNF850 ZNF879 ZNF880 ZSCAN18
